Paper: PMC12608537
Gene lists read by software from the paper's tables and supplementary files (Rummagene). Names were converted to human gene symbols, whatever the organism studied; row order is not kept.

Column: polymers-17-02860.nxml-Table_3-Storage_Period_SP
Genes (6): SP1 SP2 SP5 SP4 SP3 SP6
